Paper: PMC4882275
Source: Rummagene, which extracts columns of genes from supplementary tables. Genes are given as human symbols even where the study used another organism, and not in the table's order.

Column: v1.xml-Table-Protein_abbreviation
Genes (24): NPHP4, BBS4, BBS5, BBS10, BBS7, ASAP1, MKKS, CEP290, TCTN1, BBS12, BBS2, B9D2, IQCB1, CC2D2A, B9D1, RPGR, TMEM67, ARL6, BBS1, RPGRIP1, MKS1, NPHP1, RP1, BBS9
